Paper: PMC5470172
Source: Rummagene, which extracts columns of genes from supplementary tables. Genes are given as human symbols even where the study used another organism, and not in the table's order.

Column: mmc2.xlsx-Sheet1-Overlapping_genes_upregulated_upon_activation_in_hiPSC-derived_and_primary_astrocytes
Caption: and iPSC-derived astrocytes, respectively. We found that 331 genes were common between these lists (**Table S1**)  Table S1. Overlapping Genes Upregulated upon Activation in hiPSC-Derived and Primary Astrocytes
Genes (311): CYP7B1, HERC6, FGF18, IRAK2, TNF, TNIP1, TNFAIP3, SPATA13, IDO1, NR4A3, PDE4B, SQOR, HIVEP3, MMP10, APOL3, RSAD2, NUAK2, APOL2, GPRC5B, GPR84, CD83, WNT10B, IL15RA, TNC, ICAM1, MAP3K8, TMEM217, FGF2, BID, LTB, SLC35G1, CXCL8, IFNAR2, EGFR, MOB3C, TNFAIP2, SLCO5A1, RASSF5, OAS2, BTN2A2, OAS3, CXCL11, CD40, XAF1, NFATC1, CASP7, NFKB1, ICOSLG, PGLYRP2, PTGS2, ANO9, CD274, MT1E, SLC2A6, CXCL5, DDX60L, CCL1, CLIP2, SAMD9L, VXN, LAMA3, DCLK3, MYO10, TMEM51, GPR37L1, GCH1, BIRC3, IFIT2, CYP27B1, CSF1, EFNA1, PARP9, PDZD2, NOD2, TLE3, OLR1, SP6, APOL6, CSF2, IL7, EGLN1, STK32A, SDC4, NEURL1B, SAA2, ZNFX1, PPP4R4, TGM4, IRAK3, SLC43A3, FMNL3, TNIP3, IL18R1, C11orf96, MGAT4C, USP43, HELZ2, MRGPRX3, FOXO1, ICAM4, GFPT2, CSF3, LRIG1, OTUD4, PTAFR, TRIM36, SLC25A37, EXOC3L4, SAT1, CXCL2, SLC7A2, RNF19B, C3, TNFSF9, CEBPD, SLAMF8, NFKBIZ, DRAM1, DDX60, CCL7, EFHD2, PIM2, CLIC6, JAM2, IL32, VCAM1, NINJ1, CXCL1, CCL11, MTSS1, LAMB3, RELB, MFSD2A, TCIM, MMP3, RIGI, SLC39A14, SOD2, MYB, CFB, WT1, WTAP, BATF3, ZC3H12C, PIM3, TIFA, TNFRSF11B, SCARF1, SHFL, NFKBIE, TNFRSF9, RHOG, NMI, ANGPTL6, G0S2, WWC1, LRFN5, IL1A, TNFRSF1B, CHST2, SUSD6, ADAMTS9, PLPP3, SLC12A7, IFIT3, NFKBIA, NFKBID, C1QTNF1, ZFPM2, N4BP3, OAS1, LIF, KYNU, TRAF1, CD82, NPAS2, PARP12, DTX3L, IL6, NFKB2, HLA-DOB, RGS16, NAMPT, TMEM52B, SMOX, UBASH3A, ELOVL2, CXCL3, CXCL10, ESM1, CFLAR, TAP1, CD70, ELOVL7, AIRE, TSLP, DCHS2, CD69, IRF1, DRD4, TRIM21, IFIH1, HBEGF, TRAF2, NEURL3, BCL2A1, HIVEP2, IFIT1, CXCL6, POU2F2, MACC1, TNFAIP6, TNFAIP8, ATP2B1, CMPK2, BIRC2, CCL2, EHF, FAM186B, IFNGR2, SAA1, CLEC2D, IRF2, MEOX1, B4GALT1, COXFA4L3, NRP2, SERPINA1, MAP3K5, EREG, PDLIM4, GBP3, SGPP2, NCOA7, C6orf58, A4GALT, BAHCC1, TAP2, GBP4, TNFRSF4, CFAP46, SERPINB2, IL1B, GBP2, REL, ZC3H12A, MT2A, CD34, SLC11A2, CCL20, CD44, CTSS, NKX3-1, TAFA3, PTX3, RFLNA, TLR1, STX11, SSTR2, ARHGAP27, PIK3CD, PIGV, ZC3HAV1, BDKRB2, IL18RAP, TNFSF18, NEDD4L, CLDN1, TRABD2B, CCL4, USP54, ADORA2A, IFIT5, OASL, STAT5A, IL15, IER3, HAS3, PLSCR1, MMP13, PPARGC1B, UBD, LTA, TNFSF15, TFPI2, RIPK2, CCL8, PARP14, SELE, CCL5, ETV7, LHFPL6, ADAP1, CX3CL1, IFI44L, GSAP, GBP1, AMPD3, MMP12, MX1, PLLP, TLR2, ELF3, TNFRSF18, EBI3, MAFF, RBM47, PML, LST1, EFNB1, POPDC2
